Paper: PMC8199457
Source: Rummagene, which extracts columns of genes from supplementary tables. Genes are given as human symbols even where the study used another organism, and not in the table's order.

Column: ijms-22-05638.nxml--Gene_Name
Caption: Interestingly, we could also detect a series of proteins related to angiogenic pathways (**Table 4**)  Angiogenic proteins expressed in the soluble fraction and EV-cargo from BBT-secretome, detected by iTRAQ-LC-MS/MS analysisCTNNB1MAPK1PAK 1RHOAMAP2K1ARAFHSPB1FGFR1ARHGAP1RHOCVCAM1
Genes (16): LGALS3, RARRES2, FGFR1, EZR, PLS1, FSTL1, CD44, HSPA8, SFN, FN1, HSPE1, KRT8, FURIN, MMP2, VIM, ASAP1

Column: ijms-22-05638.nxml--Gene
Genes (10): VCAM1, MAP2K1, HSPB1, RHOC, RHOA, ARHGAP1, MAPK1, CTNNB1, FGFR1, ARAF
